Paper: PMC13511262
Source: Rummagene, which extracts columns of genes from supplementary tables. Genes are given as human symbols even where the study used another organism, and not in the table's order.

Column: v1.xml-Table_1-Subunit
Genes (5): RAD21, REC8, STAG1, STAG2, STAG3

Column: v1.xml-Table_2-Subunit
Genes (5): RAD21, SMC1A, SMC3, STAG1, STAG2
